Paper: PMC7797646
Source: Rummagene, which extracts columns of genes from supplementary tables. Genes are given as human symbols even where the study used another organism, and not in the table's order.

Column: jcav12p1115.nxml--Correlated_Gene
Caption: functions and have certain biological significance. We chose the most significantly positively co-expressed genes (r≥0.**4**)  Genes positively correlated with CELSR3 in mRNA expression in the PRAD dataset. (Cutoff: Spearman's correlation r≥0.4, p<0.01, q<0.01)SPAG5MMP11KRTAP5-1MYBL2B4GALNT4TCF3CDC20NBEAL2MGAT4BTROAPGTSE1PLK1CENPEFAM72BKIF14DENND4BKIF4ACITTRIP13TICRRC3ORF67RAD54LTTLL6CDC45CCNA2POLQFANCACENPAKRTAP5-AS1NUF2KIF18BNEK2DLGAP5TACC3ORAI2CDR2LMELKESPL1TRIM65TLCD3BFOXM1KIF20A
Genes (40): B4GALNT4 CCNA2 CDC20 CDC45 CDR2L CENPA CENPE CIT DENND4B DLGAP5 ESPL1 FANCA FOXM1 GTSE1 KIF14 KIF18B KIF20A KIF4A KRTAP5-1 MELK MGAT4B MMP11 MYBL2 NBEAL2 NEK2 NUF2 ORAI2 PLK1 POLQ RAD54L RUMY2 SPAG5 TACC3 TCF3 TICRR TLCD3B TRIM65 TRIP13 TROAP TTLL6
